Paper: PMC10224132
Source: Rummagene, which extracts columns of genes from supplementary tables. Genes are given as human symbols even where the study used another organism, and not in the table's order.

Column: molecules-28-04014.nxml--Target; molecules-28-04014.nxml--Target_1
Caption: the inclusion of low affinity POI ligands. By the end of 2021, 15 PROTACs (**Table 1**)  PROTACs in Clinical Trials by the End of 2021ARERBCL-XLBRD9IRAK4STAT3BTKEGFR L858RTRK
Genes (5): AR, STAT3, BRD9, IRAK4, BTK
